Paper: PMC10357840
Gene lists read by software from the paper's tables and supplementary files (Rummagene). Names were converted to human gene symbols, whatever the organism studied; row order is not kept.

Column: fimmu-14-1186231.pdf-1-Unnamed_0
Genes (5): SIRT1, SIRT2, SIRT3, SIRT4, SIRT5
